Paper: PMC12516728
Gene lists read by software from the paper's tables and supplementary files (Rummagene). Names were converted to human gene symbols, whatever the organism studied; row order is not kept.

Column: jm5c00705_si_001.pdf-1-S14
Genes (16): RPS17, FAU, RPS18, RPS28, RPS23, RPS29, RPS24, RPS27, RPS21, RPS26, RPS25, HTR1E, RPS20, RPS19, RPS15, RPS16
